Paper: PMC12531137
Source: Rummagene, which extracts columns of genes from supplementary tables. Genes are given as human symbols even where the study used another organism, and not in the table's order.

Column: Data_Sheet_1.xlsx-score两次中位数筛选-ACE2
Genes (2035): A2M AAAS AAK1 AAR2 AARS1 ABCC1 ABCD3 ABCE1 ABCF1 ABCF2 ABLIM1 ACAD9 ACADM ACAT1 ACBD3 ACE ACIN1 ACLY ACOT1 ACOT2 ACOT9 ACP1 ACSL3 ACTB ACTN1 ACTN4 ADAM10 ADAM17 ADAM9 ADAMTS1 ADAR ADCY9 ADPGK ADRM1 AGFG1 AGK AGO1 AGO2 AGPS AGRN AGT AGTR1 AGTR2 AHCY AHNAK AHR AHSA1 AICDA AIFM1 AIMP1 AKAP12 AKAP8 AKAP8L AKT1 AKT1S1 AKT2 AKT3 ALB ALDH18A1 ALDH3A2 ALDOA ALG1 ALG5 ALG9 ALYREF AMBRA1 AMFR AMOT ANGEL1 ANKHD1 ANO10 ANO6 ANO7 ANP32A ANXA2 ANXA5 AP1B1 AP1M1 AP2A1 AP2A2 AP2M1 AP2S1 AP3B1 AP3S1 APC API5 APLP2 APOB APOE APP APRT ARCN1 ARF3 ARF4 ARF6 ARFGAP2 ARFGAP3 ARFGEF1 ARFGEF2 ARHGAP1 ARHGAP21 ARHGDIA ARHGEF2 ARL1 ARL6IP5 ARL6IP6 ARL8B ARPC1A ARPC2 ARPC3 ARPC4 ARV1 ASCC3 ASGR1 ASPH ATAD3A ATAD3B ATE1 ATG14 ATG9A ATIC ATL2 ATP13A1 ATP1A1 ATP1B1 ATP1B3 ATP2A2 ATP2B1 ATP2B4 ATP5F1A ATP5F1B ATP5F1C ATP5F1D ATP5MG ATP5PB ATP5PD ATP5PO ATP6AP1 ATP6AP2 ATP6V1A ATP7A ATR ATXN2 ATXN2L AUP1 AVP AVPR1B AXL B2M B3GALT6 B4GAT1 BAG2 BAG3 BAG5 BAG6 BAIAP2 BAIAP2L1 BANF1 BCAP31 BCL10 BCL2L1 BCLAF1 BCR BCS1L BDKRB1 BECN1 BET1 BIRC6 BMAL1 BMS1 BNIP1 BOP1 BRD2 BRD4 BRI3BP BSG BST2 BTAF1 BTF3 BYSL BZW1 BZW2 C1QA C1QBP C3 C4A C4B C5orf15 C9orf72 CAD CALD1 CALR CALU CAMLG CAND1 CANX CAPRIN1 CAPZA1 CAPZB CARM1 CASP1 CASP3 CASP8 CAT CAV1 CAVIN1 CAVIN2 CBL CBR1 CBX3 CCAR1 CCAR2 CCDC22 CCDC47 CCDC50 CCDC8 CCDC86 CCL19 CCL2 CCL21 CCL3 CCL5 CCND1 CCPG1 CCT2 CCT3 CCT4 CCT5 CCT6A CCT7 CCT8 CD14 CD163 CD19 CD209 CD247 CD274 CD320 CD3E CD3G CD4 CD40 CD46 CD59 CD69 CD74 CD79A CD80 CD82 CD84 CD8A CD99 CD99L2 CDC37 CDC42EP1 CDC50A CDC5L CDH2 CDIPT CDK1 CDKAL1 CDKN2A CDX2 CEBPZ CELF1 CEMIP2 CENPV CEP250 CERS2 CFL1 CGAS CH25H CHCHD3 CHD3 CHERP CHID1 CHMP2A CHMP2B CHMP3 CHMP4A CHMP4B CHMP4C CHMP6 CHMP7 CHORDC1 CHP1 CHPF CHPF2 CHPT1 CHTOP CHUK CIITA CIP2A CISD2 CKAP4 CKB CLCC1 CLEC4M CLGN CLIC1 CLINT1 CLN6 CLPTM1 CLPTM1L CLPX CLTC CLU CNBP CNNM3 CNOT1 CNPY3 COG2 COG3 COG4 COL18A1 COLGALT1 COMMD3 COMT COPA COPB1 COPB2 COPE COPG1 COPG2 CORO1C COX4I1 COX5A CPD CPN1 CPSF2 CPSF3 CPSF6 CR2 CRB3 CREBBP CRP CRYZ CSDE1 CSE1L CSF2 CSNK1A1 CSNK1E CSNK2A2 CSNK2B CSRP2 CSTF2 CTLA4 CTNNA1 CTNND1 CTPS1 CTSB CTSD CTSL CTTN CUL2 CUL3 CXCL1 CXCL10 CXCL16 CXCL2 CXCL8 CXCR4 CYB5R3 CYC1 CYP24A1 CYP51A1 DAD1 DAG1 DAP3 DARS1 DAZAP1 DCTN2 DDB1 DDOST DDX1 DDX17 DDX18 DDX20 DDX21 DDX27 DDX39A DDX39B DDX3X DDX41 DDX47 DDX5 DDX50 DDX52 DDX54 DDX55 DDX6 DEGS1 DHCR24 DHCR7 DHRS7 DHX15 DHX16 DHX30 DHX36 DHX57 DHX58 DHX8 DHX9 DICER1 DIMT1 DIS3 DKC1 DLAT DLG1 DNAJA1 DNAJA2 DNAJA3 DNAJB1 DNAJB11 DNAJB12 DNAJC1 DNAJC10 DNAJC11 DNAJC16 DNAJC3 DNAJC7 DNM2 DNMT1 DPM1 DPP4 DPY19L1 DPYSL2 DRG1 DSC3 DSG2 DSP DST DYNC1H1 DYNC1I2 DYNLRB1 EBNA1BP2 EBP ECE1 ECPAS ECSIT EDEM2 EDEM3 EEA1 EEF1A1 EEF1D EEF1G EEF2 EFHD2 EFNB1 EFTUD2 EGFR EI24 EIF1 EIF1AX EIF2A EIF2AK2 EIF2AK3 EIF2B1 EIF2S1 EIF2S2 EIF2S3 EIF3A EIF3B EIF3C EIF3D EIF3E EIF3F EIF3G EIF3H EIF3I EIF3L EIF3M EIF4A1 EIF4A3 EIF4B EIF4E2 EIF4EBP1 EIF4G1 EIF4G2 EIF4H EIF5 EIF5A EIF5B ELANE ELAVL1 ELMO2 ELOA ELOB ELOC ELOVL5 EMC1 EMC2 EMC3 EMC4 EMC7 EMC8 EMD ENO1 EP300 EPHA2 EPHB4 EPN1 EPPK1 EPRS1 EPS15L1 ERBB2 ERC1 ERGIC1 ERGIC2 ERGIC3 ERH ERLEC1 ERLIN1 ERLIN2 ERN1 ERO1A ERO1B ERP29 ERP44 ESD ESYT1 ETFA ETFB EWSR1 EXOC4 EXOC7 EXOSC10 EXOSC2 EXOSC3 EXOSC7 EXTL3 EZR F2 F3 FADS2 FAF2 FAM120A FAM8A1 FANCA FANCD2 FANCI FAR1 FARSA FASN FAT1 FAU FBL FCGR2A FCRL5 FDFT1 FGA FGB FGG FHL1 FHL2 FIP1L1 FKBP10 FKBP15 FKBP1A FKBP3 FKBP4 FKBP7 FKBP8 FLII FLNA FLOT2 FMR1 FOS FSCN1 FTSJ3 FUBP1 FUBP3 FUCA2 FURIN FUS FUT8 FXR1 FXR2 FYCO1 FYN G3BP1 G3BP2 G6PD GABARAPL2 GALK1 GALNT1 GALNT2 GANAB GAPDH GART GATAD2B GBF1 GCC2 GCLC GCLM GCN1 GDI2 GEMIN2 GEMIN4 GEMIN5 GEMIN6 GEMIN7 GEMIN8 GET4 GFM1 GGCX GGH GIGYF2 GIPC2 GJA1 GLA GLB1 GLG1 GLO1 GLYATL1 GMPS GNAI3 GNB1 GNL2 GNL3 GNPAT GOLGA2 GOLGA3 GOLGA4 GOLGA5 GOLGA7 GOLGB1 GOLM1 GOPC GORASP1 GORASP2 GOSR1 GPAT4 GPC1 GPC2 GPC3 GPC4 GPC5 GPC6 GPHRB GPX8 GRAP2 GRB2 GRIPAP1 GRSF1 GSDMD GSDME GSK3A GSK3B GSN GSPT1 GTF2F2 GTF2I GTPBP4 GUCY1A2 GUCY1B1 GUSB H1-0 H1-10 H1-2 H1-3 H1-4 H2AC20 H2AC4 H2AZ1 H3C1 HACD2 HACD3 HACL2 HADHA HADHB HAVCR1 HAVCR2 HAX1 HBB HBS1L HCFC1 HDAC1 HDAC2 HDHD5 HDLBP HEATR1 HEATR3 HECTD1 HERC1 HEXA HFE HIF1A HINT1 HLA-A HLA-B HLA-C HLA-DQB1 HLA-DRA HLA-DRB1 HLA-DRB5 HLA-E HLA-F HLA-G HM13 HMGA1 HMGB1 HMGCR HMGN2 HMMR HMOX1 HMOX2 HNRNPA0 HNRNPA1 HNRNPA2B1 HNRNPA3 HNRNPAB HNRNPC HNRNPD HNRNPDL HNRNPF HNRNPH1 HNRNPH3 HNRNPK HNRNPL HNRNPLL HNRNPM HNRNPR HNRNPU HNRNPUL1 HNRNPUL2 HP HP1BP3 HRNR HS2ST1 HS6ST2 HSD17B10 HSD17B12 HSD17B4 HSP90AA1 HSP90AB1 HSP90B1 HSPA13 HSPA1A HSPA1B HSPA1L HSPA4 HSPA4L HSPA5 HSPA6 HSPA8 HSPA9 HSPBP1 HSPD1 HSPE1 HSPG2 HSPH1 HUWE1 HYOU1 IARS1 IARS2 ICOS ICOSLG IFI44 IFI44L IFIH1 IFIT2 IFITM1 IFITM2 IFITM3 IFNA1 IFNA10 IFNA13 IFNA14 IFNA16 IFNA17 IFNA2 IFNA21 IFNA4 IFNA5 IFNA6 IFNA7 IFNA8 IFNAR1 IFNAR2 IFNAR2-IL10RB IFNB1 IFNG IFNGR1 IGF2BP1 IGF2BP2 IGF2BP3 IGF2R IGLL5 IGSF3 IKBIP IKBKB IKBKE IKBKG IL10 IL12A IL12B IL12RB1 IL17A IL17F IL17RA IL17RC IL18 IL1B IL2 IL22 IL22RA2 IL2RA IL4 IL6 IL7 ILF2 ILF3 IMMT IMPDH2 INS IPO11 IPO8 IPO9 IQGAP1 IRAK1 IRAK2 IRAK3 IREB2 IRF3 IRF5 IRF7 IRF9 IRS4 ISCU ISG15 ITCH ITGA2 ITGA3 ITGA5 ITGA6 ITGAV ITGB1 ITGB2 ITGB3 ITM2B ITM2C ITPKC ITPR1 ITPR2 ITPR3 IVNS1ABP JAK1 JAK2 JPH1 JPT2 JUN JUP KARS1 KDR KEAP1 KHDRBS1 KHNYN KHSRP KIAA0319L KIF2A KIF5B KIRREL1 KLC2 KLRC1 KLRD1 KLRK1 KNG1 KPNA2 KPNA3 KPNB1 KREMEN1 KRT10 KRT14 KRT16 KRT2 KRT9 KTN1 LAMB3 LAMC1 LAMC2 LAMP2 LAMTOR1 LARP1 LARP4 LARP4B LARP7 LASP1 LAT LBR LCK LCP2 LDHA LDHB LDLR LEMD3 LETM1 LGALS1 LGALS3 LGALS3BP LGALS8 LIG3 LIMA1 LIN28B LMAN1 LMAN2 LMAN2L LMBRD2 LMNA LMNB1 LMNB2 LMO7 LOC102723407 LOC102724971 LOX LPP LRBA LRIG3 LRPAP1 LRPPRC LRRC15 LRRC47 LRRC59 LRRFIP1 LSG1 LSM14A LTF LTN1 LTV1 LUC7L3 LY6E LY9 LYAR LYSMD3 LYZ MACF1 MACO1 MACROH2A1 MADD MAGED1 MAGED2 MAGOHB MAGT1 MAN1B1 MAN2A1 MANF MAP1LC3A MAP1LC3B MAP2K1 MAP3K7 MAP4 MAP4K4 MAP4K5 MAP7D1 MAPK1 MAPK3 MARCKS MARCKSL1 MARK2 MARS1 MAS1 MASP1 MASP2 MATR3 MAVS MAZ MBD3 MBL2 MBNL1 MCCC1 MCM10 MCM3 MCM5 MCM7 MDC1 MDH2 MDN1 MESD MET METTL3 MEX3A MFAP1 MFGE8 MGAT1 MGAT2 MGAT4A MGAT4B MGAT4C MGAT5 MGRN1 MGST3 MIA3 MIB1 MICA MKI67 MKRN2 MLEC MMGT1 MMP3 MMS19 MOGS MOSPD2 MOV10 MPHOSPH10 MPZL1 MRM3 MRPL11 MRPS2 MRPS27 MRPS31 MRPS5 MRPS7 MSH2 MSH6 MSMO1 MSN MT-CO2 MTA2 MTCH2 MTDH MTHFD1 MTHFD1L MTHFD2 MTOR MTREX MXRA7 MYBBP1A MYCBP2 MYD88 MYH10 MYH14 MYH9 MYL6 MYO18A MYO1C MYOF NACA NAE1 NAMPT NAT10 NBR1 NCBP1 NCK1 NCLN NCOA5 NCSTN NDC1 NDRG1 NDUFA10 NDUFA12 NDUFAF1 NDUFAF2 NDUFB9 NDUFS1 NDUFS2 NDUFS3 NECTIN2 NECTIN3 NEDD1 NEK9 NES NETO2 NEU1 NFE2L2 NFKB1 NFKB2 NFKBIA NFXL1 NGLY1 NHERF1 NHP2 NIFK NIPSNAP1 NKRF NLRP1 NLRP12 NLRP2 NLRP3 NLRX1 NME3 NMT1 NOB1 NOC2L NOD1 NOD2 NOMO1 NOMO2 NONO NOP2 NOP56 NOP58 NOTCH2 NOTCH3 NPC1 NPC2 NPLOC4 NPM1 NPPB NPTN NPTX1 NRP1 NRP2 NSDHL NSUN2 NUCB1 NUCB2 NUCKS1 NUCLEOLIN NUFIP2 NUMA1 NUP107 NUP133 NUP153 NUP155 NUP160 NUP188 NUP205 NUP210 NUP214 NUP35 NUP37 NUP42 NUP43 NUP50 NUP54 NUP58 NUP62 NUP85 NUP88 NUP93 NUP98 NXF1 OAS1 OAS3 OAT OCLN OCRL OGDH OS9 OSBPL8 OSBPL9 OSTC P3H1 P4HA1 P4HB PA2G4 PABPC1 PABPC4 PABPN1 PAICS PAIP1 PALLD PALS1 PARK7 PARP1 PARP10 PARP14 PARP16 PARP4 PARP6 PARP8 PARP9 PATL1 PBXIP1 PC PCBP1 PCBP2 PCDH7 PCMT1 PCNA PCNT PDCD1 PDCD11 PDCD6IP PDE4DIP PDHA1 PDHB PDIA3 PDIA4 PDIA6 PDLIM1 PDPK1 PDXDC1 PDZD8 PEDS1-UBE2V1 PEG10 PES1 PEX3 PFDN2 PFKP PFN1 PGAM5 PGD PGK1 PGRMC1 PGRMC2 PHB1 PHB2 PHF5A PHGDH PI4K2A PICALM PIGG PIGK PIGO PIGS PIGU PIK3C3 PIK3R1 PIK3R4 PIKFYVE PKM PKP2 PKP4 PLCG1 PLD3 PLEC PLEKHA5 PLG PLK1 PLOD1 PLOD2 PLRG1 PLS3 PLSCR1 PLXNA1 PLXNB2 PMPCA PMPCB PNN PODXL POFUT1 POGLUT3 POLA2 POLDIP2 POLDIP3 POLRMT POM121 POMT1 PON2 POP1 PPA1 PPAN PPFIA1 PPFIBP1 PPIA PPIB PPM1B PPP1CA PPP1CB PPP1R9A PPP2R1A PPP3CA PPP6R1 PPT1 PRDX1 PRDX3 PRDX4 PRDX6 PREB PRIM2 PRKACA PRKCSH PRKDC PRKRA PRMT1 PRMT2IP PRMT5 PRPF19 PRPF31 PRPF40A PRPF8 PRPS1 PRPS2 PRRC2A PRRC2B PRRC2C PRXL2A PSIP1 PSMA2 PSMA3 PSMA4 PSMA5 PSMA7 PSMB1 PSMB2 PSMB4 PSMB5 PSMB6 PSMC1 PSMC2 PSMC3 PSMC4 PSMC5 PSMC6 PSMD1 PSMD11 PSMD12 PSMD13 PSMD14 PSMD2 PSMD3 PSMD4 PSMD7 PSMD8 PSPC1 PTBP1 PTCD3 PTDSS1 PTGES2 PTGES3 PTGFRN PTK7 PTPN1 PTPN11 PTPN13 PTPN6 PTPRC PTPRD PTPRF PTPRJ PTRH2 PTX3 PUF60 PVR PWP1 PWP2 PYCARD PYCR1 PYCR2 PYM1 QARS1 QSOX2 R3HDM1 RAB10 RAB11FIP1 RAB11FIP2 RAB13 RAB14 RAB18 RAB1A RAB1B RAB21 RAB27A RAB2A RAB32 RAB35 RAB5C RAB6A RAB7A RAB8A RABEP1 RABL3 RACGAP1 RACK1 RAD23B RAE1 RAF1 RALY RAN RANBP2 RANBP6 RAP1B RAP1GDS1 RARS1 RAVER1 RB1 RB1CC1 RBBP4 RBM10 RBM14 RBM15 RBM28 RBM33 RBM39 RBM4 RBM47 RBM6 RBMS1 RBMX RBX1 RCAN3 RCC1 RCC2 RCN1 RCN2 RDH11 RDX REEP5 REL RELA REN RER1 RETREG1 RETREG3 RFT1 RHBDD2 RHBDD3 RHEB RHOA RICTOR RIGI RIPK1 RIPK2 RNASEL RNF103-CHMP3 RNF135 RNF149 RNF5 RNH1 ROBO1 ROCK1 ROR2 RPA1 RPAP1 RPF2 RPL10 RPL10A RPL11 RPL12 RPL13 RPL13A RPL14 RPL15 RPL17 RPL18 RPL18A RPL19 RPL21 RPL22 RPL23 RPL23A RPL24 RPL26 RPL26L1 RPL27 RPL27A RPL28 RPL29 RPL3 RPL30 RPL31 RPL32 RPL34 RPL35 RPL35A RPL36 RPL37 RPL37A RPL38 RPL39 RPL4 RPL5 RPL6 RPL7 RPL7A RPL7L1 RPL8 RPL9 RPLP0 RPLP1 RPLP2 RPN1 RPN2 RPS10 RPS11 RPS12 RPS13 RPS14 RPS15 RPS15A RPS16 RPS17 RPS18 RPS19 RPS2 RPS20 RPS21 RPS23 RPS24 RPS25 RPS26 RPS27 RPS27A RPS27L RPS28 RPS29 RPS3 RPS3A RPS4X RPS4Y1 RPS4Y2 RPS5 RPS6 RPS6KB1 RPS7 RPS8 RPS9 RPSA RRBP1 RRP12 RRP1B RRP9 RRS1 RSBN1L RSL1D1 RTCB RTN3 RTN4 RTRAF RUVBL1 RUVBL2 RXRA S100A8 S100A9 SACM1L SAFB2 SAMHD1 SAMM50 SAP18 SAR1A SAR1B SART1 SC5D SCAMP1 SCAMP3 SCAP SCARB1 SCFD1 SCYL2 SDC1 SDC2 SDC3 SDC4 SDCBP SDF2 SDF4 SDHA SEC11A SEC13 SEC16A SEC22B SEC23A SEC23B SEC23IP SEC24A SEC24B SEC24C SEC24D SEC31A SEC61A1 SEC61B SEC63 SEH1L SEL1L SELENOS SELL SEMA4B SENP3 SEPTIN2 SERBP1 SERPINA1 SERPINE1 SERPING1 SERPINH1 SF1 SF3A3 SF3B1 SF3B2 SF3B3 SF3B4 SFN SFPQ SFTPD SFXN1 SFXN4 SGPL1 SGTA SHMT2 SIGLEC1 SIGMAR1 SIKE1 SIL1 SIRT5 SLAMF7 SLC12A2 SLC12A4 SLC12A7 SLC16A1 SLC19A1 SLC1A3 SLC1A5 SLC20A1 SLC25A1 SLC25A10 SLC25A11 SLC25A13 SLC25A3 SLC25A4 SLC25A5 SLC25A6 SLC27A4 SLC2A1 SLC30A1 SLC30A5 SLC30A7 SLC33A1 SLC35E1 SLC38A1 SLC38A2 SLC39A10 SLC39A14 SLC39A6 SLC39A7 SLC3A2 SLC4A2 SLC4A7 SLC6A15 SLC6A19 SLC6A6 SLC6A8 SLC7A11 SLC7A5 SLC9A1 SLIRP SMAD3 SMARCA4 SMARCA5 SMC1A SMC2 SMN1 SMN2 SMPD1 SMPD4 SNAP23 SNAP29 SND1 SNRNP200 SNRNP70 SNRPA SNRPA1 SNRPB SNRPB2 SNRPD1 SNRPD2 SNRPD3 SNRPE SNRPF SNRPG SNX1 SNX17 SNX2 SNX27 SNX5 SOAT1 SORL1 SORT1 SP1 SPART SPATS2L SPCS2 SPINT2 SPNS1 SPTAN1 SPTBN1 SPTLC1 SPTLC2 SQSTM1 SRM SRP14 SRP19 SRP54 SRP68 SRP72 SRP9 SRPK1 SRPK2 SRPRA SRPRB SRRM2 SRRT SRSF1 SRSF10 SRSF2 SRSF3 SRSF5 SRSF7 SRSF9 SSB SSBP1 SSR1 SSR3 SSR4 SSRP1 ST3GAL1 ST3GAL2 ST3GAL3 ST3GAL4 ST6GAL1 ST6GALNAC2 ST6GALNAC3 ST6GALNAC4 STAT1 STAT2 STAT3 STAU1 STAU2 STC2 STEAP3 STIM1 STING1 STIP1 STOM STOML2 STRAP STRBP STT3A STT3B STUB1 STX10 STX12 STX17 STX4 STX5 STX6 STX7 STXBP3 SUB1 SUCLG1 SUCLG2 SUGP1 SUGT1 SUMF2 SUMO1 SUN1 SUN2 SUPT16H SURF4 SVIL SYNCRIP SYNE1 TAB1 TAB2 TAB3 TACC1 TACO1 TAF15 TANK TARBP2 TARDBP TARS1 TARS2 TBC1D5 TBK1 TBL2 TBL3 TBX21 TCF12 TCOF1 TCP1 TCTN3 TDRD3 TECR TELO2 TERF2 TES TEX264 TF TFAM TFB1M TFG TFRC TGFB1 TGFBI TGFBR1 TGM2 THADA THEM6 THOC3 THRAP3 TICAM1 TIMELESS TIMM50 TJP1 TKFC TKT TLN1 TLR1 TLR2 TLR3 TLR4 TLR6 TLR7 TLR8 TLR9 TM9SF2 TM9SF3 TM9SF4 TMCO1 TMED10 TMED2 TMED9 TMEM106B TMEM109 TMEM120B TMEM131 TMEM161A TMEM165 TMEM209 TMEM214 TMEM258 TMEM33 TMEM38B TMEM41B TMEM43 TMEM59 TMEM87A TMF1 TMOD1 TMOD3 TMPO TMPRSS2 TMPRSS4 TMSB10 TMTC3 TMX1 TMX3 TNF TNFRSF13B TNNI3 TNPO1 TNRC6A TNRC6B TOMM40 TOMM70 TOP1 TOP2A TOR1A TOR1AIP1 TOR1AIP2 TP53 TPCN2 TPI1 TPM1 TPM3 TPM4 TPP1 TPR TRA2A TRA2B TRAF2 TRAF3 TRAF6 TRAFD1 TRAM1 TRAP1 TRAPPC8 TRIM13 TRIM21 TRIM25 TRIM28 TRIM31 TRIM4 TRIM59 TRIM69 TRIM7 TRIP11 TRMT1 TRMT10C TRPM4 TSC1 TSC2 TSLIG3A TSLIG3B TSN TSR1 TTC13 TTC17 TTI1 TTLL12 TTYH3 TUBA1B TUBB TUBB4A TUBB4B TUBB6 TUBGCP2 TUBGCP3 TUFM TUSC3 TUT7 TXLNA TXLNG TXN TXNDC12 TXNDC5 TYK2 TYW1 U2AF1 U2AF2 U2SURP UBA1 UBA52 UBAC2 UBAP2L UBB UBC UBE2I UBE2J1 UBE2N UBE2V1 UBIAD1 UBL4A UBR4 UBTF UBXN4 UCHL1 UFD1 UGGT1 UGGT2 UGT8 ULK1 UNC93B1 UPF1 UQCRC2 USO1 USP10 USP13 USP15 USP22 USP33 USP39 USP50 USP54 USP7 USP9X UTP14A UTP18 UVRAG VAMP3 VAMP4 VAMP7 VAMP8 VANGL1 VAPA VAPB VARS1 VAT1 VCP VDAC1 VDAC2 VDAC3 VDR VEGFA VEZT VHL VIM VKORC1L1 VMA12 VMP1 VPS11 VPS16 VPS18 VPS33A VPS33B VPS35 VPS39 VPS41 VPS45 VPS51 VPS52 VRK2 VWF WAPL WDR11 WDR3 WDR36 WDR41 WDR6 WFS1 WLS XBP1 XCR1 XPO1 XPO5 XPOT XRCC5 XRCC6 XRN1 XRN2 YAP1 YARS1 YBX1 YBX3 YIF1A YIPF3 YIPF4 YKT6 YTHDC2 YTHDF1 YTHDF2 YTHDF3 YWHAB YWHAE YWHAG YWHAH YWHAQ YWHAZ YY1 ZAP70 ZC3H14 ZC3H15 ZC3H7B ZC3HAV1 ZCCHC3 ZCRB1 ZDHHC13 ZDHHC2 ZDHHC20 ZDHHC3 ZDHHC5 ZDHHC6 ZDHHC8 ZDHHC9 ZFPL1 ZFR ZFYVE1 ZFYVE16 ZMPSTE24 ZNF326 ZNF503 ZNF598 ZNHIT6 ZW10 ZYG11B

Column: Data_Sheet_1.xlsx-score三次中位数筛选-ACE2; Data_Sheet_1.xlsx-Sheet2-ACE2
Genes (1026): AAAS AAK1 ABCC1 ABCF1 ABCF2 ACAD9 ACAT1 ACE ACLY ACP1 ACTB ADAM17 ADAM9 ADAR AGO2 AGRN AGT AGTR1 AGTR2 AIFM1 AKAP12 AKAP8L AKT1 AKT1S1 AKT2 ALB ALDH18A1 ALDOA ALG5 ALYREF AMBRA1 ANO10 ANO6 ANO7 AP2A2 AP2M1 APOB APOE APP ARCN1 ARL1 ARL6IP5 ARL8B ASPH ATAD3A ATAD3B ATG14 ATP13A1 ATP1A1 ATP1B1 ATP1B3 ATP2A2 ATP5F1A ATP5F1B ATP5F1C ATP5PB ATP5PD ATP5PO ATP6AP1 ATXN2L AUP1 AVPR1B B2M BAG2 BAG6 BCAP31 BCL2L1 BCR BCS1L BECN1 BMAL1 BRD4 BSG BST2 BTAF1 C1QBP C3 C4A C4B CAD CALR CALU CANX CAPRIN1 CASP1 CASP3 CASP8 CAV1 CBR1 CCDC22 CCDC47 CCL19 CCL2 CCL3 CCL5 CCT3 CCT4 CCT6A CCT8 CD14 CD163 CD19 CD209 CD4 CD40 CD69 CD82 CD84 CD8A CD99 CDC50A CDC5L CDK1 CDKN2A CEMIP2 CFL1 CGAS CH25H CHCHD3 CHERP CHMP2B CHMP4B CHMP7 CHP1 CHUK CKAP4 CKB CLCC1 CLEC4M CLGN CLPTM1 CLPTM1L CLPX CLTC CLU CNBP COG2 COLGALT1 COMT COPA CPD CPN1 CREBBP CRP CSDE1 CSE1L CSF2 CSNK1A1 CTLA4 CTNND1 CTSB CTSL CUL2 CXCL10 CXCL16 CXCL8 CXCR4 CYB5R3 CYP51A1 DAD1 DARS1 DDB1 DDOST DDX1 DDX17 DDX20 DDX21 DDX27 DDX3X DDX5 DDX54 DHCR7 DHX15 DHX16 DHX30 DHX58 DHX9 DICER1 DKC1 DLG1 DNAJA1 DNAJA2 DNAJB11 DNAJB12 DNAJC1 DNM2 DNMT1 DPM1 DPP4 DRG1 DSG2 DSP EBNA1BP2 ECE1 ECSIT EDEM2 EDEM3 EEF1A1 EEF1D EEF1G EEF2 EFTUD2 EGFR EI24 EIF2A EIF2AK2 EIF2B1 EIF2S1 EIF2S2 EIF2S3 EIF3A EIF3B EIF3C EIF3D EIF3E EIF3F EIF3G EIF3H EIF3I EIF3L EIF4A1 EIF4A3 EIF4B EIF4E2 EIF4EBP1 EIF4G1 EIF4H EIF5 EIF5A ELANE ELAVL1 ELOB ELOC ELOVL5 EMC1 EMC2 EMD ENO1 EP300 EPRS1 ERH ERLEC1 ERLIN1 ERLIN2 ERO1A ERP44 ESYT1 EWSR1 EXOSC10 EXOSC2 F2 F3 FADS2 FAF2 FAM120A FAM8A1 FANCI FASN FAU FBL FCGR2A FGA FGB FGG FLNA FMR1 FOS FUBP1 FUBP3 FURIN FUS FUT8 FXR1 FXR2 FYCO1 FYN G3BP1 G3BP2 GALNT1 GALNT2 GANAB GAPDH GART GCLC GCN1 GEMIN2 GEMIN4 GEMIN5 GEMIN6 GEMIN8 GIGYF2 GJA1 GNL3 GOLGA2 GOLGA3 GOLGA5 GOLGA7 GOLGB1 GORASP2 GPC1 GPC4 GSDME GSK3A GSK3B GUCY1A2 GUCY1B1 H1-10 H1-2 H1-3 H1-4 HACD3 HADHB HAVCR1 HAVCR2 HDAC2 HEATR1 HIF1A HLA-A HLA-B HLA-C HLA-DQB1 HLA-DRA HLA-DRB1 HLA-DRB5 HLA-E HLA-F HLA-G HM13 HMGB1 HMOX1 HMOX2 HNRNPA0 HNRNPA1 HNRNPA2B1 HNRNPA3 HNRNPAB HNRNPC HNRNPD HNRNPDL HNRNPF HNRNPH1 HNRNPK HNRNPL HNRNPM HNRNPR HNRNPU HNRNPUL1 HNRNPUL2 HP1BP3 HRNR HSD17B12 HSD17B4 HSP90AA1 HSP90AB1 HSP90B1 HSPA1A HSPA1B HSPA4 HSPA5 HSPA8 HSPA9 HSPD1 HSPG2 HSPH1 HUWE1 HYOU1 IARS1 ICOS IFI44 IFI44L IFIH1 IFIT2 IFITM1 IFITM2 IFITM3 IFNA1 IFNA10 IFNA17 IFNA2 IFNA21 IFNA4 IFNA6 IFNAR1 IFNAR2 IFNAR2-IL10RB IFNB1 IFNG IFNGR1 IGF2BP1 IGF2BP2 IGF2BP3 IGF2R IGLL5 IKBKB IKBKE IKBKG IL10 IL12A IL17A IL17RA IL18 IL1B IL2 IL22 IL22RA2 IL2RA IL4 IL6 IL7 ILF2 ILF3 IMMT IMPDH2 INS IQGAP1 IRAK1 IRAK3 IRF3 IRF5 IRF7 IRS4 ISCU ISG15 ITCH ITGA5 ITGA6 ITGAV ITGB1 ITGB2 ITGB3 ITM2C ITPKC ITPR1 ITPR2 JAK1 JAK2 JPT2 JUN JUP KEAP1 KHDRBS1 KHNYN KHSRP KLRC1 KLRD1 KNG1 KPNA2 KPNB1 KREMEN1 LAMTOR1 LARP1 LARP4 LARP7 LBR LDHA LDHB LEMD3 LMAN1 LMAN2 LMAN2L LMNA LMNB1 LOC102723407 LOC102724971 LRPAP1 LRPPRC LRRC15 LRRC47 LRRC59 LSG1 LSM14A LTF LY6E LY9 MACO1 MAGT1 MAN1B1 MAN2A1 MAP1LC3B MAP2K1 MAP3K7 MAP7D1 MAPK1 MAPK3 MARCKS MARS1 MASP2 MATR3 MAVS MBL2 MCM7 MDC1 METTL3 MFGE8 MGAT1 MGAT2 MGAT4B MGAT5 MIA3 MKI67 MOGS MOV10 MPZL1 MSN MT-CO2 MTA2 MTDH MTHFD1 MTOR MYBBP1A MYCBP2 MYD88 MYH10 MYH9 MYL6 NACA NAE1 NAMPT NBR1 NDC1 NDUFAF2 NECTIN2 NFE2L2 NFKB1 NFKB2 NFKBIA NKRF NLRP1 NLRP12 NLRP2 NLRP3 NLRX1 NOD1 NOD2 NONO NOP56 NOP58 NOTCH2 NPM1 NPPB NRP1 NRP2 NSDHL NUCLEOLIN NUFIP2 NUP107 NUP133 NUP153 NUP155 NUP160 NUP188 NUP205 NUP210 NUP214 NUP35 NUP37 NUP42 NUP43 NUP50 NUP54 NUP58 NUP62 NUP85 NUP88 NUP93 NUP98 NXF1 OAS1 OS9 OSBPL8 P4HB PABPC1 PABPC4 PABPN1 PAIP1 PALS1 PARP1 PARP10 PARP14 PARP4 PARP9 PCBP1 PCBP2 PCNA PDCD1 PDHA1 PDHB PDIA3 PDIA4 PDIA6 PDPK1 PES1 PGRMC1 PHB1 PHB2 PHGDH PIGK PIGU PIK3C3 PIK3R4 PIKFYVE PKM PLD3 PLEKHA5 PLG PLK1 PLOD1 PLSCR1 POM121 PPIA PPIB PPP1R9A PPP2R1A PRDX4 PRKCSH PRKDC PRKRA PRMT1 PRMT5 PRPF8 PRRC2A PRRC2B PSMA5 PSMC1 PSMC2 PSMC3 PSMC4 PSMC5 PSMC6 PSMD1 PSMD11 PSMD12 PSMD13 PSMD14 PSMD2 PSMD4 PSMD8 PTBP1 PTGES3 PTPN11 PTPN6 PVR PYCARD PYCR1 PYCR2 QSOX2 RAB10 RAB14 RAB1A RAB27A RAB5C RAB7A RAB8A RABL3 RACK1 RAE1 RAF1 RALY RANBP2 RAP1GDS1 RARS1 RB1 RB1CC1 RBM14 RBM28 RBM39 RBM4 RBMX RBX1 RCC2 RCN1 RCN2 RDX REEP5 REL RELA REN RETREG1 RETREG3 RHEB RICTOR RIGI RIPK1 RIPK2 RPL10 RPL10A RPL11 RPL12 RPL13 RPL13A RPL14 RPL15 RPL17 RPL18 RPL18A RPL19 RPL21 RPL22 RPL23 RPL23A RPL24 RPL26 RPL27 RPL27A RPL28 RPL29 RPL3 RPL30 RPL31 RPL32 RPL34 RPL35 RPL35A RPL36 RPL37A RPL38 RPL4 RPL5 RPL6 RPL7 RPL7A RPL8 RPL9 RPLP0 RPLP2 RPN1 RPN2 RPS10 RPS11 RPS12 RPS13 RPS14 RPS15 RPS15A RPS16 RPS17 RPS18 RPS19 RPS2 RPS20 RPS21 RPS23 RPS24 RPS25 RPS26 RPS27 RPS27A RPS27L RPS28 RPS29 RPS3 RPS3A RPS4X RPS4Y1 RPS4Y2 RPS5 RPS6 RPS6KB1 RPS7 RPS8 RPS9 RPSA RRBP1 RSL1D1 RTCB RTN3 RTN4 RTRAF RUVBL1 RUVBL2 S100A8 S100A9 SACM1L SAR1A SAR1B SCAMP3 SCARB1 SDC1 SDC2 SDC3 SDC4 SDF4 SDHA SEC13 SEC16A SEC22B SEC23A SEC24A SEC24B SEC24C SEC24D SEC61A1 SEC61B SEC63 SEH1L SEL1L SELENOS SELL SERBP1 SERPINE1 SERPING1 SERPINH1 SF3B1 SF3B2 SF3B3 SFN SFPQ SFTPD SGPL1 SIGLEC1 SIGMAR1 SIKE1 SIL1 SLAMF7 SLC16A1 SLC1A5 SLC25A1 SLC25A11 SLC25A13 SLC25A3 SLC25A5 SLC25A6 SLC2A1 SLC30A7 SLC33A1 SLC3A2 SLC6A15 SLC6A19 SLC7A5 SMAD3 SMN1 SMN2 SMPD1 SNAP23 SNAP29 SND1 SNRNP200 SNRNP70 SNRPB SNRPD1 SNRPD2 SNRPD3 SNRPE SNRPF SNRPG SNX2 SNX27 SPART SPCS2 SPINT2 SPTAN1 SPTBN1 SPTLC1 SQSTM1 SRP72 SRP9 SRPK1 SRPK2 SRPRA SRPRB SRSF3 SRSF7 SRSF9 SSR1 SSR4 ST3GAL1 ST3GAL2 ST3GAL4 ST6GAL1 ST6GALNAC4 STAT1 STAT2 STAU1 STC2 STIM1 STING1 STOM STOML2 STRAP STT3A STT3B STUB1 STX17 STXBP3 SUMF2 SUMO1 SUN2 SURF4 SYNCRIP TAB1 TAB2 TAB3 TANK TARDBP TARS2 TBK1 TCP1 TDRD3 TECR TFAM TFRC TGFB1 THRAP3 TICAM1 TIMM50 TJP1 TKFC TLR2 TLR3 TLR4 TLR6 TLR7 TLR8 TLR9 TMED10 TMED9 TMEM106B TMEM131 TMEM33 TMEM41B TMEM59 TMPO TMPRSS2 TMPRSS4 TMSB10 TMTC3 TMX1 TNF TNNI3 TNPO1 TNRC6B TOMM70 TOP1 TOP2A TOR1AIP1 TP53 TPCN2 TPR TRAF2 TRAF3 TRAF6 TRIM21 TRIM25 TRIM28 TRIM4 TRIM69 TRIM7 TSC1 TSLIG3A TTC17 TUBA1B TUBB TUBB4B TUFM TUSC3 TXLNA TYK2 U2AF2 UBA52 UBAP2L UBB UBC UBE2I UBR4 UBTF UGGT1 UGGT2 ULK1 UPF1 USO1 USP10 USP9X UVRAG VAMP8 VAPA VAPB VCP VDAC1 VDAC2 VDAC3 VDR VEGFA VHL VIM VPS11 VPS16 VPS18 VPS33A VPS33B VPS39 VPS41 VPS45 WLS XBP1 XPO1 XPO5 XPOT XRCC5 XRCC6 XRN2 YBX1 YBX3 YIPF3 YTHDC2 YTHDF1 YTHDF2 YWHAB YWHAE YWHAG YWHAH YWHAQ YWHAZ ZC3H15 ZC3HAV1 ZCRB1 ZDHHC2 ZDHHC20 ZDHHC3 ZDHHC5 ZDHHC8 ZDHHC9 ZFR ZFYVE1 ZMPSTE24 ZNF503 ZYG11B

Column: Data_Sheet_2.xlsx-Sheet1-S
Genes (412): A2M AAK1 ABO ACE ACE2 ACLY ADAM10 ADAM17 ADAR ADGRD1 ADGRG7 ADORA2A AGER AGO2 AGTR1 AGTR2 AHR AICDA ANO6 APOA1 APOBEC1 APOBEC3A APOBEC3G APOE APOL1 APP AR ARF6 ASGR1 ATF6 ATP6AP1 AXL BACE1 BDKRB2 BMAL1 BRD4 BSG BST2 C1QA C4BPA C5AR1 CALR CASP4 CASP8 CCL19 CCL2 CCL21 CCL5 CCND3 CCR4 CCR5 CD14 CD163 CD19 CD209 CD274 CD38 CD46 CD55 CD59 CD69 CD81 CD9 CDH1 CDK2 CDX2 CFD CFH CFTR CGAS CH25H CHRNA7 CIART CLDN5 CLEC2D CLEC4G CLEC4M CLEC5A CLTC CMA1 CNBP COPA CREB1 CREBBP CRP CSF2 CTLA4 CTSB CTSL CUL2 CXCL10 CXCL11 CXCL9 CYP19A1 DCLK1 DDC DDR1 DDX1 DDX3X DEFA1 DEGS1 DICER1 DMBT1 DNAH9 DOK3 DPP4 DTX3L DUSP1 EEF1A1 EGFR EGR1 EIF2A EIF2AK4 EIF3G ELANE ENDOU ENPEP ENTPD1 ERAP1 ERAP2 ERN1 ESM1 EXOSC2 F10 F2RL1 F2RL3 F3 F5 FAM216B FBXO22 FCGR1A FCGR2A FCGR3A FCRL5 FGF7 FHL2 FLT1 FNDC4 FNDC5 FOSB FTH1 FUBP1 FUCA1 FURIN FYCO1 G3BP1 G3BP2 G6PD GAPDH GATA6 GC GGT1 GH1 GJA1 GOLGA7 GOLM1 GSDMD GSK3B GSTP1 HAVCR1 HAVCR2 HDAC2 HEPH HFE HIF1A HLA-A HLA-B HLA-C HLA-E HLA-G HMGB1 HMOX1 HNF4A HP HPSE HRH1 HSPA5 IDO2 IFI44 IFIH1 IFITM1 IFITM2 IFITM3 IFNA1 IFNA2 IFNB1 IFNG IFNL3 IFNL4 IGLL5 IKBKB IKBKG IL10 IL12B IL13 IL17A IL17C IL1B IL2 IL22 IL22RA1 IL2RA IL33 IL36RN IL4I1 IL6 IL6R IL7 ILRUN IMPDH2 INSL3 IRF1 IRF3 IRF5 IRF9 ISG15 ISG20 ITGAL ITGAV ITGB2 ITGB3 JAK1 JAK2 KAT2A KAT2B KDM1A KEAP1 KHNYN KIR2DL2 KLF2 KLRB1 KLRC1 KLRK1 KNG1 KPNA2 KREMEN1 LARP1 LCN2 LDLR LGALS1 LGALS3 LGALS3BP LGALS9 LOC102723407 LOC102724971 LRRC15 LTF LY6E LZTFL1 MADCAM1 MAFB MAPK11 MAPT MARCHF8 MARVELD2 MAVS MCL1 METTL3 MMP10 MMP14 MSR1 MTOR MUC1 MYD88 MYL9 NBAS NCOA7 NEIL2 NEU1 NFE2L2 NFKB1 NFKBIA NLRC4 NLRP12 NLRP3 NOD2 NPPB NR1H4 NRP1 NRP2 NT5E NTNG1 NUAK2 NUP62 NUP98 OAS1 OCLN ORAI1 P2RX7 PABPC4 PAIP1 PALS1 PAPPA PARP14 PARP9 PCNA PDCD1 PF4 PIGR PIKFYVE PLAC8 PLSCR1 PRKRA PRSS57 PTBP1 RAB2A RAD51 RAE1 RBM24 REEP5 REN RIGI RIOX2 RNASEL RNF5 RTN3 RTN4 S100A9 SAMHD1 SCAP SCARB1 SCGB1A1 SDC4 SELENOS SELL SELP SERPINA1 SERPINC1 SERPING1 SFPQ SFTPA1 SFTPD SH2D3A SIGLEC1 SIGLEC9 SIRT5 SLC1A5 SLC29A1 SLC29A2 SLC6A19 SMPD1 SMYD2 SNCA SND1 SNX27 SP1 SPINT2 STAT1 STAT3 STC2 STIM1 STING1 TAS1R2 TAS2R38 TBX21 TFRC TGFB1 TGFBI TIA1 TIGIT TJP1 TLL1 TLR2 TLR4 TLR7 TLR8 TLR9 TMBIM6 TMEM106B TMEM41B TMPRSS11D TMPRSS13 TMPRSS2 TMPRSS4 TNF TOMM70 TOP1 TP53 TRAM1 TRB TRIM21 TRIM22 TRIM25 TRIM31 TRIM4 TRIM6 TRMT1 TRPV2 TTYH2 UBE2I UGT2A1 UGT2A2 USP10 USP13 USP22 USP29 USP33 USP39 VDR VEGFA VIM VKORC1 XBP1 YWHAE YWHAQ YWHAZ ZBTB17 ZC3HAV1 ZDHHC5 ZMPSTE24 ZNF85 ZYG11B

Column: Data_Sheet_3.xlsx-Sheet-ACE2
Genes (30): ABHD8 CASP8 CD74 CIITA CLEC4M DPP4 IFNAR1 IFNG IFNL1 IFNL2 IFNL3 IFNLR1 IRF1 LYSET NLRP3 NOS2 NPIPB3 OAS1 POLG PTCRA SLC6A19 STAT2 TLR7 TMED10 TMED2 TMED3 TMED9 TMEM41B TMPRSS2 TYK2
